Source: Rummagene, which extracts columns of genes from supplementary tables. Genes are given as human symbols even where the study used another organism, and not in the table's order.

Genes (95): ACACA, ACOT4, ACOT7, ACOT8, ACOX1, ACOX2, ACSL1, ACSL3, ACSL4, ACSL5, ALOX12, ALOX12B, ALOX15B, ALOXE3, CBR1, CD36, CDS1, COX5A, CPT1A, CPT1B, CPT1C, CYP1A2, CYP1B1, CYP2C18, CYP2C19, CYP2C8, CYP2E1, CYP2J2, CYP2U1, CYP3A4, CYP3A43, CYP3A5, CYP3A7, CYP4A22, CYP4F3, CYP4F8, DGAT1, DGKA, DGKE, ELOVL1, ELOVL4, ELOVL6, FAAH, FABP1, FABP2, FABP3, FABP4, FABP5, FABP6, FABP7, FADS2, FASN, GLA, GPX4, HPGD, HPGDS, LCAT, LOX, LTA4H, LTC4S, LYPLA1, NAPEPLD, PLA1A, PLA2G12A, PLA2G12B, PLA2G2C, PLA2G2D, PLA2G2E, PLA2G2F, PLA2G4A, PLA2G4C, PLA2G4F, PLAA, PLB1, PLCB2, PLCB3, PLD1, PLIN1, PLIN3, PPARA, PPARD, PPARG, PTGDS, PTGES, PTGES2, PTGES3, PTGS1, PTGS2, SCD, SCD5, SCP2, SLC27A2, SLC27A5, SLC27A6, TBXAS1
Column: Table_1.xlsx-Table_S6-Label
Caption: sphingosine derivatives, lysophosphatidic acid (lysoPA), and saturated and unsaturated FAs ( Figure 3 ; **Table S1**)  Click here for additional data file

Genes (15): ACOX1, ACOX2, ACSL3, ACSL4, CPT1A, CYP1A2, CYP2E1, CYP3A4, CYP3A5, FABP1, FABP7, FASN, LCAT, PTGDS, PTGS2
Column: Table_1.xlsx-Table_S7-Unnamed_5
Caption: sphingosine derivatives, lysophosphatidic acid (lysoPA), and saturated and unsaturated FAs ( Figure 3 ; **Table S1**)  Click here for additional data file

Genes (13): ABHD17B, ACSM5, ATP2A2, CLVS1, FNDC3B, HMGA2, LRP12, NOC3L, PITPNM3, PLCXD3, SCP2, SLCO2B1, ZDHHC19
Column: Table_1.xlsx-Table_S8-Unnamed_5
Caption: sphingosine derivatives, lysophosphatidic acid (lysoPA), and saturated and unsaturated FAs ( Figure 3 ; **Table S1**)  Click here for additional data file

Paper: PMC10701895
